Paper: PMC12506989
Gene lists read by software from the paper's tables and supplementary files (Rummagene). Names were converted to human gene symbols, whatever the organism studied; row order is not kept.

Column: txd-11-e1862-s001.pdf-8-WHO_assigned_Antigen_Group
Genes (5): CD80 NDUFA2 NDUFA5 NDUFA6 NDUFB4
